Paper: PMC9812842
Source: Rummagene, which extracts columns of genes from supplementary tables. Genes are given as human symbols even where the study used another organism, and not in the table's order.

Column: MOL2-17-3.nxml--Common_palmitoylated_proteins
Caption: By summarizing palmitoylated proteins in different types of cancer (Fig. **2**)  Common palmitoylated proteins in different cancer typesEGFRCD82CD44KRAS4ANRASPD‐L1CKAP4
Genes (5): CD82 CKAP4 CD44 NRAS EGFR
